Paper: PMC13541563
Source: Rummagene, which extracts columns of genes from supplementary tables. Genes are given as human symbols even where the study used another organism, and not in the table's order.

Column: Table1.docx-3-Gene_name
Genes (50): DAB1 KLHL23 CCR4 CXCL2 BAIAP2 CA9 HPS5 REG1B GFOD1 LPGAT1 XPR1 DLGAP1 CFTR SLC26A2 RNF223 ITGB8 CCL20 MGAM DCXR ZNF524 CCR6 ABCB1 CST3 BAD FAM20A EMB CDH3 LY75 TRABD2A ZNF579 MGAM2 SCG2 SLC49A3 GCH1 LTF PDZK1 NHERF2 QPCT HTR4 PSMG4 TYRP1 TFF2 PIK3AP1 PNPLA7 SLC19A3 CP SLC6A4 FLVCR1 MMP7 COLGALT2

Column: Table1.docx-3-Gene_id
Genes (89): PSMG4 QPCT MROH7 CARNS1 BAIAP2 CDH3 SCG2 CFTR ZNF524 PIGR PNPLA7 FLVCR1 TNFSF18 MTNR1A PHYHIPL MGAM2 TRABD2A SLC26A2 CCL20 MYB GPD1 SLC16A4 LPAR3 DPP4 LIPG TYRP1 CP CXCL2 LPGAT1 SLC49A3 CYP4F22 CFAP65 SLC6A4 LY75 COLGALT2 KLK11 ABCB1 GFOD1 SMIM10L2A IGFALS RNF223 REG1B PGAM4 EPOR DAB1 FRMD5 BAD XPR1 HPS5 DCXR CPS1 MGAM SLC19A3 SLC2A5 PWWP2B DLGAP1 TMEM236 CST3 RIMS1 SLC26A9 CCR6 EMB GPRC5C TMEM151A CD320 ITGB8 ZNF579 MMP7 FAM20A ME3 ENTPD7 TP53I13 CFAP73 CCR4 PIK3AP1 SLC5A1 LTF DEMA1 GCH1 RGL3 NHERF2 HTR4 TFF2 MSMO1 CNDP1 CA9 PLEKHG1 PDZK1 SLC30A10

Column: Table1.docx-6-Gene_name
Genes (62): GCNT3 ANXA13 SLC51A APLN RBP2 VWF CDK3 FABP1 CHAC1 TSPOAP1 CYP3A4 ANPEP ESM1 SPSB3 ALDOB SERPINE1 FGFBP1 LDHA CYP2C8 MTTP CDC25A AGMAT MALL CALML4 GBA3 CDH17 SLC14A1 SCN4A ANGPT2 SERPINB1 SLC34A2 MEP1B CCN2 MC1R C17orf78 ATP1B3 GCLM CHP2 MYO7B SI YJEFN3 ZNF135 FABP2 APOA4 PTPN5 GABRD LRRC3B CLDN7 CDC42EP5 MOCOS ACE2 C3orf85 COL4A1 ALPI MTCH2 APOB HMGCR CDX2 MUC20 GPA33 CCK FILIP1

Column: Table1.docx-6-Gene_id
Genes (89): YJEFN3 CDK3 FGFBP1 GADD45G CFAP73 SLC6A19 MTCH2 ATP1B3 TPK1 ENTPD7 AGMAT CA4 FABP1 IGFALS CARNS1 APOB GPA33 APLN CASTOR1 SLC51A MC1R RBP2 MROH7 NPW ESM1 ANGPT2 TSPOAP1 GBA3 ABCG5 ANPEP CYP2C8 GCNT3 PIGR ACE2 C17orf78 ANXA13 MEP1B ITGA2 ALDOB GCLM CDC42EP5 SLC34A2 CCK COL4A1 CHP2 ALPI LDHA FILIP1 MUC20 VWF C3orf85 TMEM236 MOCOS SPSB3 CD320 SERPINB1 SCN4A SPINK4 RIMS1 RGL3 SI APOA4 CPS1 APOA1 MALL CHAC1 GABRD ZNF135 MALRD1 CYP3A4 SCD CDX2 APOLTP CDH17 SLC5A1 SLC14A1 LRRC19 FABP2 CALML4 LRRC3B HMGCR GPD1 PTPN5 MYO7B SERPINE1 CLDN7 MTTP CDC25A CCN2
